Paper: PMC12680035
Source: Rummagene, which extracts columns of genes from supplementary tables. Genes are given as human symbols even where the study used another organism, and not in the table's order.

Column: sciadv.adv8999_sm.pdf-1-Antibody
Genes (10): ADAMTS5, CD63, CD9, CXCL8, FFAR4, GAPDH, IL6, MMP13, PLIN5, SOX9
